Source: Rummagene, which extracts columns of genes from supplementary tables. Genes are given as human symbols even where the study used another organism, and not in the table's order.

Genes (5): SCD, SLC38A9, HSP90AA1, DHRS3, HNF4A
Column: Table1.xlsx-Sheet1-Primer_Gnen_s_name
Caption: Click here for additional data file

Paper: PMC10663232
